Paper: PMC12290100
Gene lists read by software from the paper's tables and supplementary files (Rummagene). Names were converted to human gene symbols, whatever the organism studied; row order is not kept.

Column: 41467_2025_61645_MOESM2_ESM.xlsx-Supplementary_Table_17-Unnamed_1
Genes (844): ABCA6, ABCB7, ACOT2, ACP6, ACSM1, ACSM2A, ACSM3, ACSM5, ACTL6A, ADAD2, ADAMTS4, ADAMTS6, ADORA2B, ADORA3, ADRA2B, AGA, AGAP9, AHCYL1, AHSP, AIMP2, AKAP7, AKNAD1, AKR1B15, ALDH1B1, ALDOC, ALX3, AMIGO1, AMPD1, AMPD2, ANG, ANKRD18A, ANKRD29, ANKRD61, ANTKMT, AP4B1, AP5M1, APBA1, APOA2, AQP8, ARG1, ARHGAP30, ARHGAP44, ARHGEF40, ARL13B, ARL6IP1, ASAH1, ASF1A, ASPDH, ATP10A, ATP10D, ATP1A1, ATP5PB, ATP6V1B2, AXIN1, B4GALT3, B9D1, BAIAP3, BAX, BCAS2, BCKDK, BCL2L15, BCL7C, BCL9, BCO1, BHLHE23, BIN3, BLTP2, BTBD6, C16orf82, C19orf12, C1QTNF5, C1QTNF8, C1orf162, C3orf80, C8orf48, CABLES1, CABYR, CACNA1H, CACNG3, CAPN15, CAPZA1, CASP14, CASQ2, CCAR2, CCDC154, CCDC78, CCNE1, CCP110, CD101, CD180, CD2, CD244, CD48, CD53, CD58, CD84, CDC23, CDC6, CDKN2AIP, CDRT15, CDRT4, CDX4, CEBPB, CENPK, CENPV, CEPT1, CFAP119, CFAP276, CFAP95, CFHR3, CHD1L, CHGB, CHI3L2, CHIA, CHIC1, CHMP7, CHP2, CHST3, CHTF18, CHTF8, CIAO3, CIMAP1C, CIMAP3, CLCC1, CLCN7, CLCNKB, CLEC18C, CLEC4A, CLEC4M, CLSTN1, CNGA1, COG7, COMMD4, COMMD8, COPS3, COQ7, CORIN, COX10, COX6A2, COX7B, CRAMP1, CRELD2, CSDE1, CSF1, CSGALNACT1, CSPG4, CT45A9, CT47A12, CTAGE9, CTF1, CTNNBIP1, CTSZ, CTTNBP2NL, CWC27, CWH43, CYB561D1, CYC1, CYTH3, DALRD3, DBR1, DCLRE1B, DCTN5, DCTPP1, DCUN1D3, DDX20, DEDD, DEFB115, DEFB116, DEFB118, DEFB119, DEFB121, DEFB123, DEFB124, DENND2C, DENND2D, DERPC, DHRS13, DHRS7B, DLC1, DMTN, DNAJA2, DNAJC2, DOK2, DRAM2, DUSP12, DUSP18, EDDM3A, EDDM3B, EGR3, EIF2AK1, ELAC2, ELAPOR1, EME2, ENPP3, ENTPD4, ENTREP1, EPB41L2, ERAL1, ERBIN, ERCC4, ERI2, ERN2, ESCO1, ETDB, EVI5L, EXOSC4, EYS, F11R, FABP1, FAHD1, FAM110A, FAM220A, FAM222B, FAM234A, FAM240B, FAM246B, FAM90A10, FAM90A16, FBLL1, FBRS, FBXL16, FBXL19, FBXW10B, FCER1G, FCGR2B, FGF17, FGF20, FGL1, FHIP2B, FKBP1C, FLCN, FLOT2, FMO5, FOXN1, FOXO3B, FRYL, FTL, FUS, FXN, GABRA5, GATA6, GDAP2, GDE1, GFOD1, GFRA2, GFRA3, GGA2, GJA5, GJA8, GNAI3, GNAT2, GNB4, GNG13, GNPTG, GP2, GPAA1, GPHRB, GPR139, GPR4, GPR61, GPRC5B, GPSM2, GPT2, GREB1L, GSG1L, GSTM3, GSTM4, GSTM5, GTF3C1, H2BW1, HAGH, HAGHL, HAO2, HAS3, HBM, HBZ, HDIP1, HERC2, HIPK1, HMGCS2, HR, HRH4, HRURF, HS3ST2, HS3ST3A1, HS3ST3B1, HS3ST4, HSD17B10, HSD3B1, HSD3B2, HSD3B7, IFNA17, IFT140, IFT20, IGFALS, IGFBPL1, IL21R, IL4R, IMP3, IMPACT, IMPDH2, INKA2, INPP5E, INTS10, INTS15, ITGAL, ITGAM, ITLN1, ITLN2, ITPRIPL2, JMJD8, JPT2, KAT8, KATNIP, KCNA10, KCNA2, KCNA3, KCNC4, KCND3, KCNMB3, KDM8, KHDRBS2, KIF7, KLF9, KLHDC9, KLK2, KLK3, KMT2E, KNOP1, KRCC1, KRT6A, KRTAP10-1, KRTAP10-2, KRTAP10-3, KSR1, LAMA3, LAMTOR5, LCMT1, LDAF1, LGALS9, LGI3, LGSN, LHFPL3, LLGL1, LMF1, LOC128071544, LOC128071545, LOC128125822, LOXL2, LPL, LRCOL1, LRIF1, LRIG2, LRRC10B, LRRC17, LRRC3, LRRC75A, LUC7L, LY9, LYRM1, LZIC, LZTS1, MAB21L3, MAF1, MAGEE2, MAGI3, MAMDC2, MAN1A2, MAN2C1, MAP10, MAPK8IP3, MAST4, MBD3L4, MCM8, MDH2, MED23, MED9, MEIOB, METRN, METTL17, MFN1, MFRP, MIB1, MICU3, MND1, MOV10, MPRIP, MPZ, MRPL47, MRPS31, MRPS34, MRTFB, MSLN, MSR1, MSX2, MTMR11, MTMR7, MTUS1, MYL11, MYLK3, MYOCD, NAA30, NADK, NAP1L2, NAT1, NAT2, NATD1, NAXD, NBPF12, NCOR1, NDRG2, NDUFAB1, NDUFAF3, NDUFB5, NDUFS2, NECTIN4, NEIL1, NEK8, NELFCD, NEXMIF, NFXL1, NHERF2, NHLH2, NHLRC1, NHLRC4, NIPAL1, NIT1, NKX2-6, NKX3-1, NLN, NME3, NME4, NMNAT1, NMRK2, NOS2, NPAP1, NPC1, NPIPA6, NPM2, NPRL3, NR1I3, NRAS, NRTN, NSMCE1, NT5M, NTHL1, NUBP2, NUDT14, NUDT18, NUTM2F, OCA2, OCIAD1, OCIAD2, OLFML3, OPN1MW, OR4F16, OR4F29, OR4F5, OR5AU1, OR6S1, OR7A10, OR7A17, OR7A5, OR7C1, OR7C2, ORAI3, ORC5, ORC6, OSBPL1A, OTUD7B, OVGP1, P2RX2, P4HTM, PABIR1, PABPC1L2A, PABPC1L2B, PALB2, PBDC1, PCM1, PCP4L1, PDE4DIP, PDGFRL, PDHA1, PDIA2, PDILT, PDLIM2, PEBP4, PEMT, PERCC1, PEX5L, PFDN2, PGAP6, PHF3, PHGDH, PHKG2, PHTF1, PHYHIP, PIGL, PIGQ, PIGS, PIK3CA, PIK3R1, PIMREG, PIP5K1B, PIWIL2, PLD6, PLEKHF1, PLGLB1, PLK1, PMP22, PMPCB, POLDIP2, POLR3D, POLR3K, POP4, PPIAL4E, PPM1J, PPOX, PPWD1, PRAMEF19, PRB4, PRKAB2, PRKACG, PRKCB, PROCA1, PROK1, PROS1, PRR20C, PRR35, PRR36, PRSS36, PRSS53, PRSS8, PSD3, PSG2, PSMA5, PSMA8, PSMC2, PTAR1, PTGFRN, PTP4A1, PTPN22, PTPN9, PTPRJ, PTX4, PYCARD, PYDC1, R3HCC1, RAB34, RAB40C, RAC1, RAI1, RAP1A, RASD1, RBBP6, RBBP8, RBM15, RBM8A, RBP7, REEP4, REG4, REM1, REXO5, RGPD2, RGS11, RHBDL1, RHOBTB2, RHOC, RHOT2, RIMBP3B, RIOK3, RLIM, RMC1, RNASE1, RNASE11, RNASE12, RNASE13, RNASE4, RNASE6, RNASE7, RNASE8, RNASE9, RNF225, RNF26, RNF40, ROBO2, ROCK1, RP9, RPGRIP1, RPL13A, RPL23A, RPS11, RPS15A, RPS27, RPS5, RPUSD1, RSBN1, RSKR, RTL10, SARM1, SAXO4, SBK2, SBK3, SCNN1B, SCNN1G, SCYGR1, SDF2, SDHC, SEBOX, SEPHS2, SEPTIN1, SF3B4, SFTPC, SGCZ, SGTB, SH2D4A, SHARPIN, SHB, SHCBP1, SHISAL2B, SHLD3, SIKE1, SIN3A, SIX6, SLAIN2, SLAMF1, SLAMF6, SLAMF7, SLC10A4, SLC13A2, SLC16A2, SLC16A4, SLC18A1, SLC1A6, SLC22A15, SLC25A15, SLC25A37, SLC35D4, SLC35E4, SLC39A14, SLC39A2, SLC46A1, SLC6A17, SLC7A2, SLURP1, SMC5, SMIM10L3, SMIM17, SMLR1, SMYD1, SNRNP25, SNRPN, SNUPN, SNX33, SORBS3, SORT1, SOX8, SPAG17, SPAG5, SPANXD, SPATA31A6, SPOCK2, SPSB3, SPTSSB, SRCAP, SREBF1, SREK1, SREK1IP1, SRGAP2C, SRP9, SS18, SSTR5, ST7L, STC1, STK11IP, STRIP1, STUB1, STX19, STX1B, STX4, SUPT16H, SUPT6H, SV2A, SYCP1, SYPL2, SYT17, SYT6, TAF11L5, TAF13, TAFA3, TBC1D10B, TBC1D28, TBX15, TBX6, TEC, TEDC2, TEKT3, TEKTL1, TELO2, TENT5C, TEX13C, THNSL2, THUMPD1, TICRR, TIMP4, TJP2, TLCD1, TLNRD1, TMC5, TMC7, TMEM11, TMEM167B, TMEM204, TMEM253, TMEM265, TMEM97, TMIGD3, TMSB10, TNFAIP1, TNFRSF10A, TNFRSF10B, TNFRSF10C, TNFRSF10D, TNFRSF13B, TNRC6A, TOMM40L, TP53TG3B, TPMT, TPPP2, TPSG1, TRAF4, TRAPPC13, TRIM16, TRIM23, TRIM33, TRIM41, TRIM45, TRIM49D1, TRIM7, TRIM72, TRMT6, TRPV2, TSC2, TSPAN2, TSR3, TSTD1, TTC19, TTC39C, TTF2, TUSC3, TVP23C, TVP23C-CDRT4, TXK, UBB, UBE2I, UBE3A, UBE4B, UBFD1, UBL4B, UFC1, UMOD, UNC119, UNKL, UPRT, UQCC4, UQCRFS1, USP13, USP17L21, USP17L26, USP17L28, USP17L5, USP21, USP22, USP31, USP42, VANGL1, VKORC1, VMA12, VPS35L, VPS37A, VSTM2B, VTCN1, VTN, WARS2, WDR24, WDR3, WDR47, WDR6, WDR77, WDR90, WDR97, WNT2B, WSB1, XAGE2, XPO7, YPEL3, YPEL5, ZAR1, ZCCHC13, ZDHHC15, ZDHHC2, ZDHHC4, ZKSCAN2, ZMAT3, ZNF141, ZNF219, ZNF223, ZNF224, ZNF225, ZNF226, ZNF234, ZNF267, ZNF284, ZNF286A, ZNF287, ZNF48, ZNF521, ZNF562, ZNF580, ZNF581, ZNF584, ZNF594, ZNF624, ZNF629, ZNF639, ZNF646, ZNF668, ZNF675, ZNF681, ZNF688, ZNF689, ZNF697, ZNF711, ZNF717, ZNF722, ZNF732, ZNF747, ZNF764, ZNF768, ZNF771, ZNF784, ZNF785, ZNF853, ZSWIM7

Column: 41467_2025_61645_MOESM2_ESM.xlsx-Supplementary_Table_18-Supplementary_Table_18_-_Pan_ethnic_disease_autosomal_recessive_X-linked_genes_within_UPR_specific_duplicated_genes; 41467_2025_61645_MOESM2_ESM.xlsx-Supplementary_Table_18-Unnamed_1
Genes (15): AGA, ARG1, CASQ2, FOXN1, GNPTG, HSD17B10, HSD3B2, LAMA3, LPL, NPC1, OCA2, PDHA1, PHGDH, PHKG2, SLC25A15

Column: 41467_2025_61645_MOESM2_ESM.xlsx-Supplementary_Table_27a-Unnamed_7
Genes (5): BHLHA9, CORO1A, NDUFA6, PROP1, ZNHIT3

Column: 41467_2025_61645_MOESM2_ESM.xlsx-Supplementary_Table_27b-Supplementary_Table_27b_-_List_of_unique_genes_within_100_kb_of_complex_sites
Genes (401): ACOT2, ACOT4, ACTL9, AKAP17A, AKIRIN1, APOBEC3A, APOBEC3B, APOBR, AQP12A, AQP12B, ART1, ART5, ASMT, ATP6V1G3, BHLHA9, BOLA2, BOLA2-SMG1P6, BOLA2B, BTBD6, BTNL2, C2orf78, CCDC166, CCDC200, CCL3L1, CCL3L3, CCL4L1, CCL4L2, CD7, CDK11A, CHRNA10, CHST5, CITED4, CKAP2, CLEC6A, CLK4, CNOT3, CORO1A, CPZ, CT45A1, CT45A2, CT45A3, CT45A5, CT45A7, CT55, CTAG1B, CTAG2, CYP2A6, CYP2A7, CYP2D6, DAZ1, DAZ2, DAZ3, DDT, DDTL, DEFA1, DEFA1B, DEFA3, DEFB131A, DLEC1, DMBT1, DUSP11, DUX4, EGLN2, EOLA1, EPPK1, ERVV-1, ERVV-2, FAM90A1, GAL3ST2, GET4, GOLGA6A, GOLGA6L10, GOLGA6L9, GOLGA8F, GOLGA8G, GOLGA8J, GPR78, GSTM2, GSTM3, GSTM4, GSTM5, GSTT2, GSTT4, GTPBP6, HBA1, HBA2, HBM, HBQ1, HBZ, HLA-A, HLA-DRA, HLA-DRB3, HSFX1, HSFX2, HSFX3, IGLL5, IL27, KIR2DL1, KIR2DL3, KIR2DL4, KIR2DS4, KIR3DL1, KIR3DL2, KIR3DL3, KLF11, KLRB1, KLRC1, KLRC3, KLRC4, KRTAP16-1, KRTAP17-1, KRTAP29-1, KRTAP9-2, KRTAP9-3, KRTAP9-4, KRTAP9-7, KRTAP9-8, KRTAP9-9, LENG1, LILRA6, LILRB2, LILRB3, LILRB5, LIMS3, LOC100652777, LOC101060341, LOC102724117, LOC105379417, LOC112267897, LOC122394732, LOC124900386, LOC124900467, LOC124900997, LOC124901580, LOC124901639, LOC124901643, LOC124901644, LOC124901645, LOC124901646, LOC124901649, LOC124901650, LOC124901651, LOC124901712, LOC124902048, LOC124903442, LOC124903857, LOC124905373, LOC124905556, LOC124905693, LOC124906401, LOC124906402, LOC124906403, LOC124906405, LOC124906408, LOC124906409, LOC124906412, LOC124906416, LOC124906475, LOC124906476, LOC124906477, LOC124906478, LOC124906479, LOC124906480, LOC124906481, LOC124906482, LOC124906483, LOC124906484, LOC124906485, LOC124906486, LOC124906487, LOC124906488, LOC124906489, LOC124906490, LOC124906491, LOC124906507, LOC124906547, LOC124906588, LOC124906590, LOC124906593, LOC124906596, LOC124906597, LOC124906629, LOC124906633, LOC124906635, LOC124906661, LOC124906668, LOC124906670, LOC124906671, LOC124906672, LOC124906674, LOC124906675, LOC124906676, LOC124906687, LOC124906688, LOC124906702, LOC124906709, LOC124906710, LOC124906737, LOC124906740, LOC124906743, LOC124906750, LOC124906751, LOC124906752, LOC124906757, LOC124906760, LOC124906761, LOC124906763, LOC124906765, LOC124906766, LOC124906767, LOC124906777, LOC124906782, LOC124906869, LOC124906874, LOC124906875, LOC124906876, LOC124906949, LOC124907512, LOC124907513, LOC124907514, LOC124907523, LOC124908083, LOC124908094, LOC124908169, LOC124908419, LOC124908558, LOC128966567, LOC128966576, LOC128966584, LOC128966593, LOC128966602, LOC128966606, LOC128966607, LOC128966617, LOC128966618, LOC128966619, LOC128966620, LOC128966621, LOC128966625, LOC128966630, LOC128966637, LOC128966642, LOC128966684, LOC128966764, LOC128966767, LRRC27, MAGEA9, MAGEA9B, MAGED4, MBD3L2, MBD3L2B, MBD3L3, MBD3L4, MBD3L5, MEFV, MIF, MRGPRX1, NDUFA3, NDUFA6, NEU4, NOC2L, NPBWR2, NPIPA2, NPIPB12, NPIPB7, NRBP2, NUPR1, OPN1LW, OPN1MW, OR14C36, OR1F1, OR2M7, OR2T1, OR2T2, OR2T6, OR2T7, OR2Z1, OR51A4, OR51A7, OR51G1, OR51G2, OR51L1, ORM1, OSCAR, P2RY8, PCDHB10, PCDHB11, PCDHB12, PCDHB13, PCDHB16, PCDHB5, PCDHB6, PCDHB7, PCDHB8, PCDHB9, PDCD2, PEX11G, PHETA2, PLCXD1, POLR2J2, POLR2J3, PRAMEF14, PRAMEF15, PRAMEF19, PRAMEF33, PRAMEF8, PRB1, PRB2, PRB3, PRB4, PROP1, PRPF31, PRR18, PRR20A, PRR20B, PRR20C, PRR20D, PRR20E, REG1A, REG1B, REG3A, RFPL4A, RFPL4AL1, RPN1, RPS17, RPS9, SAMD11, SCGB1C2, SECTM1, SERINC2, SIGLEC14, SIGLEC5, SIK1, SIRPB1, SIRPD, SLC35E2B, SLX1A, SLX1B, SMDT1, SOX8, SPATA31A6, SPATA31C1, SPATA31C2, SPATA31D3, SPATA31D4, SPATA31E1, SPDYE16, SPDYE18, SPDYE2, SPDYE2B, SPDYE8, SPDYE9, SSU72L2, SSU72L5, SSX2, SSX2B, SSX3, SSX4, SSX4B, SULT1A1, SULT1A2, SULT1A3, SULT1A4, TAF11L7, TAS2R19, TAS2R31, TAS2R45, TAS2R46, TBC1D3B, TBC1D3F, TBC1D3H, TBX22, TEX19, TFPT, THSD1, TMC4, TMEM106A, TMEM231, TP53TG3, TP53TG3B, TPPP, TPRKB, TRARG1, TUBA8, UNCX, UPK3B, UPK3BL2, USP17L27, USP17L28, USP17L29, USP17L30, USP18, UTS2R, XAGE1A, XAGE1B, ZFAND2A, ZNF200, ZNF623, ZNF707, ZNF718, ZNHIT3

Column: 41467_2025_61645_MOESM2_ESM.xlsx-Supplementary_Table_29b-Unnamed_1
Genes (43): ABR, ANKRD36B, ART1, BRF1, CAMTA1, CPZ, CSF2RA, DAZ1, DAZ2, DAZ3, DAZ4, DDTL, DLEC1, ERVV-1, FCGBP, FOXK2, GAGE1, GOLGA8J, HEATR4, IGH, IGK, IGL, IL27, LMF1, LOC100652777, LOC124900997, LOC124906588, LOC124906602, LOC124906763, NBDY, NPIPB12, P2RY8, PLCG2, PRKX, RAB38, RPH3AL, SERINC2, SLC44A5, SPDYE15, TICRR, ZDHHC11, ZDHHC20, ZNF200

Column: 41467_2025_61645_MOESM5_ESM.xlsx-Figure_2h_2i_2j-Unnamed_1
Genes (10): ANKRD35, DMRTC1B, ERVV-1, GAGE2A, H3-7, ITGA10, OPN1MW3, PNMA6A, USP17L11, USP17L12
